Source: Rummagene, which extracts columns of genes from supplementary tables. Genes are given as human symbols even where the study used another organism, and not in the table's order.

Genes (11): ABCA7, APOE, DBN1, KLK6, MT-ND1, PSEN1, PSEN2, REST, SORL1, SQSTM1, UCHL1
Column: ijms-26-07536.nxml-Table_1-AI_2

Genes (21): ABCA7, ADAM10, APOE, APP, DBN1, FXN, KLK6, MAPT, MT-ND1, PICALM, PSEN1, PSEN2, PTGS1, REST, SLC25A28, SLC25A37, SLC25A38, SNCA, SORL1, SQSTM1, UCHL1
Column: ijms-26-07536.nxml-Table_2-Gene_Name_Primary

Paper: PMC12347173
